Paper: PMC5503815
Source: Rummagene, which extracts columns of genes from supplementary tables. Genes are given as human symbols even where the study used another organism, and not in the table's order.

Column: v1.xml-Table_4-Biomarker_HUGOSymbol
Genes (11): BRAF, CCR5, ERBB2, G6PD, HLA-B, IFNL3, KRAS, MS4A1, TNFRSF8, TPMT, UGT1A1
